Source: Rummagene, which extracts columns of genes from supplementary tables. Genes are given as human symbols even where the study used another organism, and not in the table's order.

Genes (231): PDLIM4 IL1RN ELMO1 RASD2 KHDRBS2 KLK7 ANGPTL1 ELAPOR1 GLRB SORBS2 ADCY8 ADGRV1 SLC26A7 SLC1A3 CDH16 MT1G FN1 GPAM VAV3 ELOVL7 TNFRSF11B GPR155 LRP1B AQP4 ZBTB16 CTSH KCNN4 DTX4 PTPRU MUC21 C19orf33 TFF3 CDON PLCD3 LRRC7 PLCH1 SYTL5 SGK1 FCGBP CD36 CLCNKA NIBAN1 FRMD5 DHRS3 PAK3 MXRA8 TMPRSS4 DEPTOR S100A14 NAIP LY6E TBC1D2 DIO1 ABTB3 SLC22A31 ST6GALNAC5 ANXA9 PROS1 B4GALNT3 ETV4 RPS6KA6 DIO2 TPO TBC1D4 PCDHB15 MACC1 STRA6 CLMN RANBP3L FOXP2 GABRB2 ALOX15B SDC4 BOC ZNF714 ERBB3 BNC1 INF2 ERBB4 FGF12 SLC34A2 F3 MET TBX22 PHLDA1 SLC16A2 TPD52L1 FSTL3 TCF7L1 FHL1 PC CYP2S1 SFN TMPRSS6 MPPED2 TRIM29 RNF150 KLK10 KRT19 TNFRSF12A ABCA8 EDN3 MLXIPL CITED1 ST3GAL6 CHI3L1 CWH43 CDSN DCSTAMP ZNF804B CXCL17 TMOD1 ENPP3 SYNE1 SLC30A2 EPHB3 FAM167A CDH4 FRMD4B IQGAP2 DPP6 LAD1 NALF2 CGNL1 GABRB3 ST6GAL1 GGCT VGLL1 FAT4 ZMAT4 SNAP25 NECTIN3 PREX2 CPAP IPCEF1 CRLF2 PPL GRB7 HGD ALDH1A1 DSC3 WSCD2 LAMB3 DNAH11 LRP2 NEXN SYT12 PNP MMP16 SUSD2 B3GNT3 NPR3 ITPR1 TACSTD2 PWWP3B GNA14 PLA2R1 TMEM98 MAPK4 PRKACB SGIP1 H4C15 ME1 IRS1 LINGO2 GALE SPTBN2 KCNK2 ELF3 FBN1 KIT DNALI1 SLC5A8 PDE7B DUSP6 ETHE1 GALNT10 GDF15 EPHA10 GNAI1 IGF1 LPAR5 PTPRE SYT1 DUSP5 NGEF CST6 ABTB2 PERP DGKI PDE5A FAM111B DAPK2 CHRM3 S100A1 ANKRD18A SLPI NECTIN4 GLS2 KCNQ3 SLC26A4 ISM1 FAM43A PAPSS2 MUC1 CTTNBP2 CRLF1 SHC3 HLF BMP8A SPOCK2 AVPR1A DLG2 LCN2 STXBP5L SLC4A4 TFCP2L1 ANGPT1 DOCK5 PDE8B RYR2 PRKG1 PKHD1L1 CP ETNK2 AR MT1F FXYD3 ARHGAP24 KCNAB1 DEPDC1B
Column: 1471-2164-16-S1-S6-S1.docx-0-Additional_file_1_The_237_most_differentially_expressed_genes_in_BRAFwt_vs_BRAFmut_papillary_thyroid_carcinomas_2
Caption: Employing whole-transcript microarrays (HuGene **1**)  Additional file 1The 237 most differentially expressed genes in BRAFwt vs. BRAFmut papillary thyroid carcinomas  Click here for file

Genes (32): MET MACC1 PNP CTSH KRT19 KCNAB1 PPL SLC34A2 TPD52L1 PERP TBC1D2 SLC26A4 CHI3L1 FN1 DUSP5 TFF3 MUC1 DTX4 LAMB3 GGCT PTPRE PDE5A ETNK2 SDC4 GDF15 GABRB2 CITED1 TMEM98 DAPK2 NIBAN1 FRMD4B PROS1
Column: 1471-2164-16-S1-S6.nxml--Gene_symbol
Caption: Comparison of genes differentially expressed between BRAFwt and TN samples revealed a set of 8**2**  Differentially expressed genes between BRAFwt and BRAFmut PTCs and TN samplesKRT19KCNAB1SLC26A4TBC1D2TPD52L1PERPPPLGDF15DTX4DAPK2ETNK2SLC34A2TMEM98GGCTPNPPROS1FRMD4BMUC1PTPREGABRB2MACC1CITED1LAMB3SDC4FAM129AFN1PDE5ADUSP5CHI3L1CTSHTFF3MET

Paper: PMC4315163
